Gene lists read by software from the paper's tables and supplementary files (Rummagene). Names were converted to human gene symbols, whatever the organism studied; row order is not kept.

Genes (188): TNFAIP6 MMP1 CDKN1A ADAMTS1 OLR1 CDCA3 COL5A2 FBXL15 FBH1 CLSPN TCF3 C3 PSPH FADS1 METTL15 HSPA5 IFNGR1 BIRC5 PDE9A NUDT12 LYRM4 DDX11 MFAP3 HSPB1 SERINC3 HK2 GPATCH1 ANKRD40 KIF11 LRP8 HBEGF SLC25A20 LRR1 LDB1 UBE2S RIOK3 ALAS1 HELLS MAP1B DCAF15 EPB41L5 SERPINE2 OSMR SLC36A4 STC2 PRIM1 THBS1 ABCA7 PSRC1 PLK1 CEP120 APOB DMBT1 HIP1 JAM2 COA5 CISD1 PADI2 ANO8 CCDC18 NUF2 ARAP1 SDC4 KIF20B ASXL2 APP HENMT1 IFI35 IRAK2 SLC39A10 ALDH1A3 IL6 NAMPT KNSTRN PLPP3 NDC80 TRIB3 FAM110C TGFBR2 ASF1B ID3 NHLRC3 TGS1 MMP14 UBE2C CCNB1 ABTB2 ZNF208 ICAM1 ZWINT PLAU PTGS2 ANXA3 CXCL8 LYSMD3 LPGAT1 SH2D7 GDF15 FGF2 ZFYVE9 RCSD1 CLDN1 ARMCX3 SKA1 USP1 KDM3A TMEM41A PCK2 ATAD2 CEP250 GPX4 AHNAK2 CD55 CYP27A1 TNFAIP2 MT2A CHAF1B HERPUD1 INHBA PFKFB4 KNL1 NLRC3 HMGCR TRAF1 IFRD1 GOLM1 SQSTM1 ACO1 PRR11 EDEM3 SELENOM COL4A2 RNF149 PFKFB3 COL4A1 CCL20 IREB2 SC5D ITM2B CPSF4 AMD1 IRS2 MT1E UBASH3A LDAH CEP55 GABARAPL2 SALL4 EEF1AKMT2 BNIP3L SREBF2 VAV3 SQLE DLGAP5 APLF TFPI2 DHX32 SLC27A2 THAP4 MFGE8 SEMA4B PTX3 SORT1 TAMM41 PBK PCLAF CYP51A1 RPUSD3 CEBPB ANGPTL4 LTBP2 ASPM CLEC3B CD69 AURKB BTBD9 H1-0 USP22 UGCG TSC22D3 DCDC1 TP53INP2 RHOB UGDH E4F1 CHEK1 FDFT1 SELENON
Column: CAM4-10-2509-s001.xlsx-Sheet1-Gene_symbol
Caption: upregulated proteins (p value <0.05 and fold change >1.3 or <0.77) (Figure 4C, Table **S5**)  Table S5  Click here for additional data file

Genes (679): TPP1 EIF4A3 MBNL2 HEXB TCEA1 DEK PCOLCE UBL5 SERPINE1 TOMM34 ARL2BP PRDX3 NHLRC2 EML2 DNAJA3 CIAO2A RANBP1 CNPY3 TMA7 COMMD4 SEMA3E AKR1B10 PTGES3 UBE2D3 TRIM2 EDF1 POFUT1 RGS10 RPS4X MINPP1 PGLS VASP LRRC47 B3GNT2 RPS20 EIF4EBP1 ZNRF2 MAN2A1 UBE2NL RPL23 PPP1CB MFGE8 PRKAR2A UBE2E1 NAAA SUMO2 TXN METAP1D FGD3 MT1H PSMB5 BLVRB VWA5B1 POGLUT1 THBS3 LRRC59 ZNRD2 ARPC5 CACYBP FAM76B GLIPR2 NUDT13 GMPPB S100A9 EXT2 ADIPOR1 TGFBR3 SNRPA1 VPS4B FABP5 BGN OAT TXN2 YY1 LGMN UNC119B SUMF2 COTL1 ZSCAN21 EFNA1 ZFAND5 GFRA2 TAGLN2 CSRP2 LAMP1 SNRPE RPS2 SUMO3 SPRED2 PDCD6IP LNPEP GLRX2 FKBP2 MRPS12 POFUT2 RNF181 MMP13 BTD ABHD11 YTHDF2 HPRT1 APOD JUN ACADM RPS21 DUSP28 SH3GL1 RCHY1 COL2A1 P4HA1 MPI LGALS1 SAP18 SSBP1 HSPG2 SNRPB2 IGFBP5 BOLA1 ZSCAN23 IGF2 RAB5A RABGGTB GNG5 GOLPH3L C1D APLP2 MANF PMP2 PDIA6 TRAP1 TBCB UBE2I AAMP PLAA PFDN4 NDRG1 BAX ATP6AP1 NRP2 RNF25 PDCD5 LZIC AP2B1 SBDS UBXN1 SNRNP40 PRDX5 SEC22B MRPL1 ENOPH1 CPQ SUFU XDH UBE2C GPD2 CIRBP RNF141 NPM1 EIF4H SNRPD3 OS9 POU5F2 TXNDC5 RWDD4 UBE2B CIAPIN1 SRXN1 PPIB LBR MAN1A2 NAF1 REXO2 MAN1B1 IPO5 LRP5 RAB24 AK1 SLC39A6 RPS12 SEMA4B FBLIM1 EYA3 MMP10 PSMG4 PPP1R11 BPHL TIMM8A RBM3 DCD PARVB HSCB EFEMP2 GFRA1 WDR13 ACOT7 SEPTIN9 PLOD2 HDDC2 COPA C11orf58 C2orf69 GSTM1 DKK2 ADAMTSL3 COMMD6 RNF4 PIN1 CTSA UBE2E2 TGFB1I1 ETHE1 EIF3K IGFBP3 UTP15 TIMM13 APEX1 NFU1 NAMPT NTAN1 NOL11 SLC39A10 GINS3 FLRT2 COL8A1 GALK1 BPNT1 ZNF706 SPRING1 IL1RAPL2 LTF TBC1D13 NIT2 SEC13 SERF2 RPS10 MEMO1 ASF1A MYCBP SERPINI1 RAB5C PAIP2 CCDC47 RPL22 OTUD5 SLX4IP PTP4A2 EMILIN1 AIF1L SH3BGRL RNASEH1 LAYN B4GALT1 DSTN LRP1 SZRD1 LIF SMAD2 STMN1 DCP2 THYN1 TIMM9 DNAJB4 LTBP1 PWP1 PXDN CYB5R3 MTRES1 FHL2 TPD52L2 ARPP19 GAS1 NDUFAB1 LRRC8A BYSL ANXA2 LANCL1 UNC119 IDE NUMA1 RNPEP NFYB TTC1 RPL12 PFDN1 PPP1R7 BCHE DPT UBE2W MT1A NUTF2 SUB1 ARMC1 SH3BGRL3 CBX5 CALU UBE2F FN1 HSPA5 PTCHD4 ISOC1 SAT2 POLB CLIC4 PTPN2 FUCA2 GMFB SNRPG NPTX1 PLXNA1 ABCA6 CETN2 RNF114 DAP RPS11 QTRT1 TAX1BP3 RNF7 DCBLD2 CDSN CAPG VEGFC MEIS2 HSP90AB1 PIP NOTCH2 RBM15B LPP DNAJC8 RPSA SSNA1 ENSA NNT SH3BGRL2 TMEM106B B3GAT3 RTF2 FAU EIF3G HMGB2 PDIA4 RPS7 GMEB1 CPOX XPO4 MZT1 CTDSP1 PHF5A ADAM9 FSTL1 CCS VAMP2 PLA2G15 ASAH1 IGFBP7 WIPI1 KIN TSLIG1 HRK GINS1 UBA3 MECR CHTOP ENTPD6 EXOSC1 CS SF3B3 MUS81 GXYLT1 UBE2K PAWR CLTA OGG1 SUDS3 ERP29 POLDIP2 LYPLA2 ACRV1 PRPF3 TRMT5 EIF3H BMP1 HSP90B1 CIAO1 IGFBP6 CPSF3 MYG1 RBBP7 CHCHD7 UBE2V2 FAM107B NGLY1 RBKS UBFD1 RBMS1 SNRPD2 HMGN2 PHF23 S100A7 RPS19 UBE2M CUTA NAGK S100A13 ACP1 MITF NUDT9 PRKRIP1 POLR2D UNC5B NANS HAGH CP PRNP DPF2 CARHSP1 YAP1 PLBD2 ALKBH3 BRK1 ADAT2 ARSB MOB4 MIEN1 GRWD1 UPRT RCN1 SEMA3A UBE2G1 PITHD1 C11orf68 BCCIP PTK7 SEC24A MOB1B CCDC25 MIF USP39 SUMO1 KAZALD1 C12orf57 LRP6 LAMTOR2 GPI FKBP10 EIF4EBP2 GDNF HYPK GNS NRBF2 DUSP3 CD44 CDH13 ASPH COMMD10 TIMP2 POMGNT1 TBL1Y RPS3A CFL1 PGGT1B CDH2 METTL21A BUD31 GLA ERP44 PMM2 TUFM KIAA1143 DENR NUDT2 KDM3B KARS1 EIF4E WDR54 RBM12 UBE2G2 NUDT3 LYAR PSMD9 RPL8 PRDX4 PTMS ZNF655 ARPC4 LRP8 LRP1B NDUFAF7 DBNL PFDN6 EIF1B NTN1 S100A4 CANX DNAJB11 UBE2T RCC1 ZCRB1 KTN1 ST8SIA4 PARVA PPP1R8 PAM FDPS PHYHD1 AGRN SOD1 RPL36A CBX1 RPS14 DNAJC10 TMSB10 PQBP1 PDGFC TWSG1 PRRC1 CTSD GAA IGFBP4 SNX12 POLR2K TXNL4A AS3MT LTBP3 ARL3 PCDHGB4 TMSB4X TTC17 COL4A6 PKHD1L1 MLEC CATSPERD STX4 PHF10 PPIA GRPEL1 RHOA GALNT7 BBLN WDR83 NQO1 UBE2A GPC1 NHERF2 COL16A1 VWA5A GNG12 ST13 GRSF1 HPCAL1 UBE2N PEA15 CNN3 ILKAP GCLM PPIF ARPC3 CWC27 PDP2 GPKOW PRPF31 RRAGC BAG6 RPL34 TIMM8B S100A11 CNBP OAF ERH MND1 CDC42 ARSK MMP14 LONP1 MTRF1L CTSB GUK1 SLIT2 FTH1 STUB1 ISCA2 CLSTN1 CSTF1 MDH2 EFNB2 SKP1 FAM3A RBBP4 NCBP2 SBSN DDX47 GOLPH3 NTAQ1 CEBPB MSRA GOT2 SP3 ETNK1 VCAM1 VEGFB GMNN FSTL3 FAM174B FHL3 NBEA NUP43 GOSR2 FRRS1 CRELD2 CPE PDGFA BCAS2 RPS27A TIMM10 DNAJB12 GIPC1 HTRA1 TXNDC12 PSAP TSG101 AK3 PHF6 APOM SEC23A ALCAM PHAX NGF EIF1 FRG1 PCDHGC3 NAGA DPY30 GPNMB GATM CCN1 SERPINH1 SEMA5A GALNT1 GOSR1 THBS1 BPNT2 RPS13 PGAM5 DEPTOR RPA2 ADO LASP1 EPHA2 PEBP1 CGGBP1 DAG1 RPL10A GTF2F2 MXRA8 DTD1 MIER1 ANGPTL2 PPT2 GREM1 COL4A2 RAMAC CPSF4 ART4 AEBP1 XPO1 NLN DYNLRB1 EMILIN2 CNPY2 ACAT2 ATP5IF1 PIN4 CFL2 CDC37L1 HMGB1 CMPK1 SNRPA LGALS3 BUB3 ACBD6
Column: CAM4-10-2509-s006.xlsx-Sheet2_2-Unnamed_2
Caption: genuine‐secreted proteins including 341 classical and 383 nonclassical secreted proteins (Figure 3A and Table **S3**)  Table S3  Click here for additional data file

Genes (68): UBE2K TIMM10 LANCL1 DEK HSCB S100A13 CIAO1 NPTX1 B3GAT3 SP3 PRPF31 LTBP1 RPS4X BMP1 UBE2W NIT2 COL4A6 RNF181 UBFD1 C12orf57 CLSTN1 NRP2 TGFB3 STUB1 BCHE C1D PLAA PCDHGC3 B4GALT1 MINPP1 LTBP3 LRP8 FN1 PMM2 MAN1B1 DPT SNRNP40 TOMM34 TIMP2 P4HA1 DCP2 EFNA1 ARPC4 GMEB1 NAF1 GALK1 TSG101 NUDT2 UNC119 CNPY2 PTGES3 MMP10 VEGFB SH3GL1 UBE2C GALNT1 VPS4B DEPTOR RWDD4 PRRC1 COMMD4 ACP1 GDNF DDX47 SMAD2 LONP1 CARHSP1 ADAM9
Column: CAM4-10-2509-s004.xlsx-Sheet1-Gene_Symbol
Caption: with a p value <0.05 and a fold‐change score of >1.3 or <0.77 (Table **S4**)  Table S4  Click here for additional data file

Paper: PMC7982613
